Gene lists read by software from the paper's tables and supplementary files (Rummagene). Names were converted to human gene symbols, whatever the organism studied; row order is not kept.

Genes (10): BBS9, C12orf57, C3, C4A, C5, C6, C7, C9, PLAC8, SUPT20H
Column: nutrients-13-03237.nxml--Subject_No
Caption: **Table 1**  HIV + group characteristics (n = 18)C1C3C4C5C6C7C8C9C10C11C12C13C14C15C16C17C18C19

Paper: PMC8466268
